Source: Rummagene, which extracts columns of genes from supplementary tables. Genes are given as human symbols even where the study used another organism, and not in the table's order.

Genes (13): MORN5, AK9, LRRC23, MDH1, MDH1B, STYXL1, CATIP, CFAP61, AK7, CFAP251, CFAP91, AKAP14, PRKAR2A
Column: v1.xml-Table_2-Protein

Paper: PMC12451722
